Paper: PMC10845217
Gene lists read by software from the paper's tables and supplementary files (Rummagene). Names were converted to human gene symbols, whatever the organism studied; row order is not kept.

Column: WJP-14-88.nxml-Table_4-Common_name
Genes (9): BDKRB1, F2, HLA-A, HLA-DRB3, NTSR1, NTSR2, OPRD1, OPRK1, OPRM1
